Paper: PMC12645810
Source: Rummagene, which extracts columns of genes from supplementary tables. Genes are given as human symbols even where the study used another organism, and not in the table's order.

Column: PMIC-25--s001.xlsx-Table_S1-Genes
Genes (881): GPC2 BLOC1S2 ACP5 HPS5 ATP6V1A LGALS3 ANK2 RUBCNL BCAN PRCP HLA-DOA HEBP2 FGFR3 BORCS8 NFAM1 WDR45 PSMD1 SLC39A14 SNAP29 CPVL SLC26A11 AP1B1 TMEM165 CUBN ACTR2 SLC38A9 SLC2A6 CPPED1 FMOD KIF1A MARCHF1 DYNC1LI1 GRIA2 CHMP5 GABARAPL2 NAGLU HPS6 PRSS16 HEXB ATP13A2 C9orf72 KIF5B CTSF IFITM3 HFE SPAG9 CDC50A ARSK SNX14 GRIN2A MPO IRAG2 LMBRD1 DEPTOR BACE1 STOM CPNE1 PEBP4 VPS4B HOOK2 ABHD6 RNASE3 KCNJ9 SLC17A2 HGS SLC17A1 PPT1 GALC NAPRT HLA-DRB3 SNAP23 VPS33A MYO6 GPC3 ATP10B CTBS RAB7B SRGN RETREG1 FGFR2 BCL2L11 SLC39A8 ASS1 ATP6V0A2 CLTA BORCS7 ATP6V1C1 VPS41 MCOLN3 BAX HLA-DQB1 ATP6V0A1 TXNDC5 KIT CTSV SLC12A4 NPPA BRD4 CCKAR HLA-F ARL8B C3 HLA-DRB1 VTA1 GRN CHIT1 CPQ TMEM74 SCARB2 AP2S1 RRAGB DEPDC5 TRIP10 ABCD1 HLA-DQB2 PYGB SEC13 SQSTM1 PLA2G10 RAB23 NPRL3 MBTPS1 NBR1 GLMP C6orf120 TRIM23 LAT2 MARCHF2 IFITM1 NAPG CHMP2A NAPSA DTNBP1 DTX3L ATP6V1H RNF13 PSEN1 VPS54 LAT SRC FGR ZKSCAN3 RETN VCP AP2B1 LRP2 NEDD4 LRRC8A OSBPL5 SGSH RAMP3 CHGA ARHGAP45 AP2A2 AGA CLEC16A GNAQ CALR SLC37A2 DNASE2 RMC1 CLVS2 PSAP STXBP2 HSPA8 SMPD1 KIF1B ADAM8 TMEM9 KCNE1 PRKCD STX8 TCIRG1 CD68 AP5S1 VPS4A RRAGD GUSB BTK ENPEP DAB2 PIGR CDIP1 M6PR APCS MMP13 HSP90AA1 SFTPB LIPA VPS39 UBXN6 SDC2 TOLLIP PGAP6 BLOC1S5 SLC11A1 GZMA MANBA CTSC TPSAB1 DEFA4 RASGRP1 AP3B1 ASAH1 AP3D1 LARS1 SYT11 SLC17A5 CMYA5 SNX27 AP1G1 TYR IFITM2 PLBD1 HLA-DMB GPR143 SORT1 HYAL1 NCF1 PRSS57 ACP3 LAMTOR3 GNAI3 ANXA1 RRAGC MLST8 ENPP1 CHMP4A CTSA ABCA5 SYNGR1 TFEB CREG1 TSC2 NOS1 EPOR DYNC1H1 RAB2A HRNR RUFY3 LDLR VPS36 COL6A1 LAMP2 FRK GNB2 RNF115 RNF152 HPSE CSPG5 B4GALT1 CCDC91 FLCN ARRDC3 PCYOX1 NSG2 ANXA6 SGK3 SLC11A2 MAP6 CCZ1B SULT1C2 VMA12 HLA-DPA1 RAB3A CCZ1 NPRL2 TMEM150C VTI1B GRIN2C BLOC1S6 HCK VAPA RAB5C DEFA3 VCAN CPLX2 VAMP4 SYT7 TLR9 CCT8 TTR GOPC FUCA2 GPR137 ACLY CLTB TMEM150A SLC48A1 NPC2 AZU1 NCSTN MCRS1 CPNE3 HAP1 ANPEP LRP1 SLC17A3 AP3S2 UBA52 RAB37 CAT CORO1A KIF2A CLVS1 FASLG RAP1B ATP11C AKR1B10 ATP8A1 CLCN7 GPHRA RNF19B USP4 CTSD TMEM127 VLDLR VPS16 GNB4 CMTM6 LAPTM5 CD1C BGN DRAM2 PRSS2 ARSD CD1D ARG1 DNASE2B S100A9 SLC2A1 SLC30A2 RAB3D GLIPR1 GCA PTGES2 DAGLB GPC4 OSTM1 S100A7 ARSG GNS CAPN1 MFSD8 ATP6V0C SORL1 FNBP1 CD74 AP1S1 SLC66A1 MREG HLA-DRB4 CD3G SH3BP4 PIK3CD CYB5R3 LAMTOR5 CLCN6 VPS52 DOC2A DSN1 TRMT112 GPR137C CST3 MILR1 CLN5 AP1M2 ANK3 TREML4 VPS53 CLCN3 RPTOR PTTG1IP TMBIM1 CAPN2 ORM2 CALCRL GABARAP ATRAID GGH NAGA CLCN5 LRRC8E DNAJC5 KERA CFTR RAB29 CHMP1A ITFG2 GFAP DCTN1 ARRB1 CLN3 DRAM1 SLC46A3 CYBRD1 ABCB6 FTH1 LNPEP TLR3 AKT1S1 SIDT1 NAAA DNAJC3 MRGPRX2 PDGFRB LGALS8 STX3 KCNQ1 CTRB1 KCNJ6 RNF183 RAB38 VAMP8 GRIA1 PLD3 CLTC LRRK2 MIOS SLC36A1 SIAE AP5M1 CSPG4 MTOR AP3M1 VPS35 SLC37A3 RNASET2 SURF4 HPS3 SPPL2B APOA5 TRPM2 TMEM79 PACS2 IMPDH1 AP2M1 RAB39A SLC15A4 TOM1L1 APOB SCARB1 TLR8 AQP2 WDR41 SNX1 TBC1D7 GPC6 LAMP5 USP24 STBD1 BLOC1S3 APP OGN AHNAK AP3S1 OCA2 P2RY2 IFI30 IGF2R CXCR4 MMD DCN ENTPD4 HYAL3 CEACAM8 ATP6V1D STARD3NL PA2G4 S100A8 SERPINA3 FZD6 CKAP4 DPP4 AOAH ACE SERINC2 CD63 ABCA13 LAMTOR1 SLC38A12 TSC1 CXCR2 TYRP1 RAB14 ARL8A BUD23 LRP4 GNA11 SDC3 RNASE6 PPT2 CD34 AP1S3 TM9SF1 TTYH3 ELAPOR1 TPCN2 MCOLN1 KPTN CCT2 PHETA1 GPC5 KXD1 PNPLA7 NR4A3 LHCGR SNX16 CHMP6 PHETA2 WDR24 PLA2G4E PLAC8 RAB9A GRIN1 MYC BPI VPS26B ABCD4 GPLD1 GDAP2 PIK3CG KLHL22 RILP HLA-DRB5 GM2A CHID1 AP2A1 AP3M2 BCL10 ALDOB OMD ATP6V0D1 LAMP3 MARCHF9 ACP2 IST1 AP1S2 DEFA1 ATP6AP2 ECE1 CEACAM6 SLC35F6 PRDX6 ADA TMEM106B TMEM9B GC MAGT1 MPZ LAPTM4A ITM2C HSPG2 FPR1 RAB27A HSP90AB1 UVRAG DDOST LRBA PLD4 CD1E RUBCN SZT2 UNC93B1 SLC44A2 SERPINB3 SPPL2A TFEC SLC30A3 VAT1 STS FTL GABARAPL1 BORCS5 SNAPIN GZMB HEXA IL1B GBA1 PLA2G3 PADI2 SEH1L HRG NSG1 UNC13D HLA-DQA2 USP6 ABCA3 YOD1 PIP4P1 RBSN RRAGA EEF1A1 TMEM192 TRIM29 BLOC1S1 ACTR10 CHMP4C CD1B CD164 HYAL2 SLC38A7 WDR11 TMEM179B FLOT2 TMEM150B ZNRF1 CHMP1B NEU4 SDC4 SLC15A3 WDR45B SPAAR SLC29A3 TCN2 SLC17A4 SLC3A2 MNDA RAMP2 SPACA7 SNAP47 ABCB9 BECN2 SLC7A14 VPS29 PLEKHM1 FNIP2 GJA1 AP1AR IDS CTSH MAP1LC3A PYCARD CRHBP LAPTM4B GIMAP5 WDR91 HLA-DOB HOOK1 SPHK2 LAMTOR4 RHOB UBA1 SPATA18 TLR7 GNB1 SERPINB13 GLB1 MARCHF4 CTSL GPC1 SMCR8 LUM TMEM97 PRTN3 GDI2 PLD1 GLA EEF1A2 F2RL1 TSPAN1 WIPI1 FYCO1 CAV1 TIAL1 HLA-DRA ATP6V1B2 TPP1 GPRASP1 LPCAT1 TPCN1 ARSA TUBB4B BORCS6 FABP5 TUBB VMA22 NCOA4 ATP6V1G1 TMEM63A DENND6A TNFAIP3 SLC2A8 NSF EPDR1 NDUFC2 FLOT1 EVA1A USP5 CHMP3 GOT1 TMEM175 HLA-DMA PRELP MCOLN2 TM6SF1 RAB7A SLC7A5 MARCHF8 BRI3 SCPEP1 LPL GYG1 TFE3 ARSB ATP6V1C2 CTSS IL4I1 LYN MAN2B2 CAP1 RAB34 EGF CTNS DYNC1LI2 MYL11 SLC7A11 TM4SF5 MAPK1 ATP11B SHKBP1 DYNC1I2 SOD1 SIDT2 MYO5A NEU1 PAX2 CYB561A3 MAP1LC3B ITM2B STX17 MTARC2 TTYH1 CHMP4B KCNE2 UCHL1 ATP11A HLA-DQA1 AP5B1 GAA BNIP3 MEAK7 TOM1 HLA-DPB1 MON1A FUCA1 RAB44 CTSO VNN1 CTSW EPG5 HPS4 HPS1 GNLY AKR1B1 ANKRD27 LITAF CEMIP AP3B2 AP1M1 GNPTAB VASN MGAT4A SDCBP RAB12 LAMTOR2 WDR48 TTYH2 NEU3 SPPL2C CP P2RX4 TECPR1 SPG11 MGST1 MFSD12 SLCO4C1 FAF2 RNASE2 SNX6 CTSK VAMP7 ADRB2 ATP6AP1 ADA2 CLCN4 RUFY4 STARD3 PLEKHF1 PLA2G4F RDH14 GNAI1 LAMP1 IFNAR1 VPS33B ZNRF2 PLEKHM2 CHMP2B STAMBP IDUA CYB561 ZC3HAV1 RAB20 NCAN ANKFY1 NPC1 HMGB1 IRGM CTSG APOE WDR59 SDC1 ATP6V1E1 MFSD1 VMA21 ATP6V1F FNIP1 ELANE PRF1 NHLRC3 BBC3 ANXA11 SFTPD NCF4 MAN2B1 TBC1D25 CTSZ WIPI2 HGSNAT PON2 VPS11 ACAN PLBD2 C3AR1 CTSB SMPDL3A GALNS DENND3 PI4K2A TMEM25 TMEM59 PLAA MLC1 ABCA2 PIK3C3 MYO7A STK11IP ABCC10 PLA2G15 SNX2 TRAPPC1 ANXA2 LGMN OSBPL1A DPP7 GPR137B CBL ATP6V0A4 PSAPL1 VPS18 KICS2 RHEB PIP4P2 SLC49A4 VPS13C SLC30A4 LYZ NCF2 PCSK9 AGRN NINL STX7 BST2 SNX8 SNCA SPNS1 DNAJC13 MT1X WDR81 S100A13 VPS26A
